Paper: PMC6350255
Gene lists read by software from the paper's tables and supplementary files (Rummagene). Names were converted to human gene symbols, whatever the organism studied; row order is not kept.

Column: v1.xml-Table_2-Target
Genes (32): CSNK2A2, IRAK1, DYRK2, PIM2, PIK3C3, DAPK1, DAPK2, PIM1, PI4KB, IRAK3, DAPK3, CLK4, DYRK1A, STK17B, CSNK2A1, HIPK1, HIPK2, CSNK1A1, CDK8, DYRK1B, CIT, CSNK1E, HASPIN, CSNK1G2, HIPK3, TGFBR2, CDK7, CLK1, PIP4K2C, CDKL5, CLK2, CSNK1D
